Gene lists read by software from the paper's tables and supplementary files (Rummagene). Names were converted to human gene symbols, whatever the organism studied; row order is not kept.

Genes (28): BAX, NAT2, NOTCH1, MMP1, PDPN, CALB1, MAGEA4, CDKN2A, CCND1, CTNNB1, ASPN, JUN, FOXL2, TP53, PTEN, TWIST1, BEST2, BCL2, CA9, DYNAP, PIK3CA, ABCG2, FIBCD1, HRAS, NODAL, FGF19, BPIFA2, SPP1
Column: mmc2.xlsx-seed_genes_id-Unnamed_1; mmc2.xlsx-seed_genes_id-Unnamed_2
Caption: Supplementary-S2.xlsxList of 28 seed genes

Genes (44): CCL18, PERM1, RPL3L, CD79B, NRAP, ME3, CDC20, HLA-DQA1, LCP2, LILRB1, MS4A4A, MYH6, MUC21, FOXO4, LEPR, RECK, MNDA, CASQ2, CLEC4E, ASPM, CD300LF, ADCY2, FCGR3A, TNNC1, SPTB, SIGLEC9, LTA, POPDC2, PKNOX2, NDRG2, PFKFB1, HSDL2, PIK3R5, KLHL30, ASB8, TERT, AKAP6, MYH7, PIK3CG, F8, HSPB7, NCKAP1L, PHKA1, CCL4
Column: mmc1.xlsx-Sheet1-Unnamed_1; mmc1.xlsx-Sheet1-Unnamed_2
Caption: Supplementary-S1.xlsxList of identified 46 Hub genes (Cmn-Hub)

Genes (27): LTA, NDRG2, LCP2, SIGLEC9, NRAP, PFKFB1, ASPM, FCGR3A, CCL4, LILRB1, HLA-DQA1, MNDA, PERM1, RPL3L, PIK3CG, PIK3R5, TNNC1, CDC20, POPDC2, PKNOX2, MYH7, CD300LF, CLEC4E, NCKAP1L, SPTB, HSPB7, MUC21
Column: mmc3.xlsx-Sheet1-Unnamed_1; mmc3.xlsx-Sheet1-Unnamed_2
Caption: Supplementary-S3.xlsxList of DEHs identified in the Hub gene set: Cmn-Hub

Paper: PMC8258848
